Paper: PMC12329039 (part 1 of 2)
Gene lists read by software from the paper's tables and supplementary files (Rummagene). Names were converted to human gene symbols, whatever the organism studied; row order is not kept.

Column: 41467_2025_62495_MOESM6_ESM.xls-EEC_BulletPoint3_June2024_Final-Unnamed_4
Genes (1422): GRHL1, PCYT1B, AOC1, RNF128, ABCA2, CA11, JADE2, CAMK2A, DNAH17, LDHD, FOLR3, MEF2B, TAS2R4, FOXN1, CCBE1, GPX4, SERPINA12, FEZ1, LGALS7, ERVMER34-1, ILDR1, TMPRSS4, HS6ST1, KLHL6, ZNF185, TVP23C, EPHB6, ID2, NPIPA7, PREX1, STC2, ALDH2, FLG2, NPR2, SH2D5, C6orf52, PITX1, GPNMB, ADM, PRUNE2, C14orf132, ABCG4, FKBP14, EGR1, TRIM16, ETV5, CRCT1, TNFRSF10D, SLCO4A1, VIM, RGS5, CNGA1, WNT4, MARVELD3, EXOC6, HSD17B1, NEBL, NPNT, NLK, GDA, MUC1, HPGD, NRG2, INSYN1, DOCK4, SUSD3, TTC22, KLK6, AGFG2, SPEF1, RNF24, HR, PINX1, KANK4, TGM3, TCEA3, BCL2L1, FBXW10B, GPC6, CPXM2, LY6K, GAMT, KRT10, COL22A1, CXCR5, DLG4, ABTB3, PLEKHA7, TCF4, TTC9, CLCN4, NTN4, EVA1A, TTLL11, FUT1, NIBAN1, PRKG2, MUC20, CYP2C18, F2R, KLK11, PGLYRP4, SERPINA3, UBA7, PFKFB4, BBC3, MPP7, TENT5B, CCDC74A, PHEX, SNAP25, CRABP2, DUSP6, SNX29, HERC5, CDA, MYLK, SPRY4, HOPX, IDH2, SRMS, CCN1, SAMD3, VWA5A, A4GALT, ARHGAP18, TINAGL1, KIAA1614, DPP4, DOK1, SLC25A35, DLX2, LGALS9, SHISA2, PPP1R14C, KLHL4, RAET1G, THBD, CORO6, IGF2, GLB1L3, SLC6A17, PLAT, ACKR3, RAET1E, TMEM170B, ACKR4, PKN1, ALDH1A3, PALM, NFE2L1, ALDH5A1, CPM, LETM2, HAVCR2, CCDC24, C5orf46, SAPCD2, IL11, C11orf52, ITGB7, SMURF2, SYNE3, SEMA3B, KRT4, PTP4A3, CPNE8, COPZ2, SLC2A1, GPRC5A, BTBD16, KLK13, ETS2, SCN8A, TAPBPL, CYP4F12, DNM3, ARL11, TTC39A, SPDYE21, ACOX1, DCBLD2, FZD8, MAN1A1, IGF2BP2, AQP3, IRF5, CPVL, MYL9, EGF, BMP4, GPR3, AKAP12, ELF3, POC1B-GALNT4, CTSB, CFH, BSCL2, LPAR6, BICDL2, VSIG10L, FBXL16, ENTPD3, MMP19, FGF1, GPX2, TMEM79, NT5E, FAXC, ZNF559-ZNF177, RBP1, RAB3B, ASS1, CLDN11, OR5AS1, PLPPR5, FRAS1, ZNF608, AKTIP, CD274, AK9, DNHD1, SPNS2, HOMER2, TNS1, CYP4F3, KCNU1, SRPX2, ZNF333, BCAS4, CTSD, FADS6, SLC6A2, PLA2G2F, MTMR8, DLC1, ADGRF1, HTR1B, SH3GL3, ARHGAP11B, STRA6, STEAP4, CSF3, CES2, CLIC3, AOC2, TPPP3, GPSM3, MAPK8IP2, SLC15A1, MANEAL, NDRG1, ARG2, DSG3, UCP2, LCE2B, CCN6, ESPN, ABCA6, SLC16A14, ID1, TLR3, SLFN12, ARHGAP40, SH3TC2, POU2AF1, ADAMTS15, SMIM22, RAPGEF5, IL1RN, CCDC88B, KRT31, TOX2, NFKBIA, A1BG, C3AR1, ATP9A, SPMIP5, EPB41L1, MTHFD2L, FBN1, SPATA31F1, FBN2, ST6GALNAC6, GPRIN2, ZNF467, CD163L1, ZP4, CYP2W1, LCE1E, NLRP10, PDXP, SLC6A6, MGAT5, CYP7B1, PDE1C, UBASH3B, BHLHA15, PRODH, THSD1, SLIT2, TYMP, C1R, S100A12, AKR1B15, APOL1, CHIC2, HTR7, LRP1, HSD17B14, ERCC1, L1CAM, CEMIP, IL16, EPHB2, FOXE1, AOX1, EMP3, GSTA4, GJA3, RAB25, LTB4R2, CYP27B1, SNX22, BCL2L11, EMP2, MEF2D, H4C8, FAP, LPIN1, PPP1R3F, ARC, RNF223, AZGP1, NFKBID, LAMA2, TNC, ICAM1, NRP1, BICC1, IFNGR1, ADA, SLURP1, CSF2RB, GPR37, KLRG2, CKB, ADAM11, KRT19, CARD14, KRT77, SLC38A2, RGMB, SLC6A11, BARX2, IKZF2, TFCP2L1, SLC9A9, C3orf52, CCDC3, CAPS, BLNK, PODNL1, TAS2R5, SYT12, LIPN, ATP6V0E2, COMP, IDNK, SPRR4, CMBL, IL36B, ZNF843, GAB2, ISM1, FMNL1, GLIS1, LRG1, KLHL31, ABAT, ONECUT2, ANKRD10, SPRR5, MUC19, OASL, CXCL14, RASD1, NYAP1, E2F7, NRGN, VAV3, RGS2, JUP, AIFM3, LPXN, DNAJB2, DNAH1, SAXO4, CCNP, ADM2, B4GALNT2, TGFBR3L, NINJ1, CUEDC1, VILL, EPOR, TNFSF18, LY6D, SLC7A4, TSHZ2, CYP1B1, MCMDC2, SLC41A2, CCDC28B, TVP23C-CDRT4, DHRS11, MARCHF3, PXYLP1, ATP6V0A4, ATP6V1C2, EDA2R, USH1G, JAM3, PNMA8B, ETNK2, THBS1, PLA2G4A, CARD16, GJB2, LRRN4, SPTSSB, MYCT1, FIBCD1, STAT4, KLK8, IRAK2, RHOB, CELSR2, FN3K, SHF, RDH12, IL7R, ATL1, ENG, CXCL8, DNAH11, SMARCA1, IFI30, CD14, CALHM5, BLVRB, CEACAM6, DNAJB4, CD68, PIK3C2G, FHL1, TGFBR2, DHRS3, SLC48A1, DENND2A, AKR1C1, FAM53A, SERTAD4, GJC1, LCE1B, SGPP2, DAPK2, DENND2B, UPK1B, CREG2, CAPN8, SH2D3C, EPHX1, CCNJL, KLHDC7B, BLACAT1, MYCL, WWTR1, RHPN1, SYT16, SHISA4, AADAC, COMTD1, MSC, REEP2, GPRC5C, CDKN2B, TBX3, ERCC6, CRACR2B, KRT2, LY6G6C, HMGN3, CDNF, EPHB3, GARIN1A, VGF, PHACTR3, MT4, FJX1, RGMA, COBLL1, KLHDC8B, CENPV, SORCS2, BACH2, RAB7B, TAMALIN, EOMES, WFDC5, SRRM3, HOXB4, PPP1R1B, ASPN, PAG1, DEDD2, VASN, PADI2, EFNA3, DTX4, PDIA2, SH3BP2, LOXL2, CACNG4, IGSF9B, CPT1A, SCN2B, CILP, SLC20A1, IL24, CCDC85B, RYR1, GDNF, THEMIS2, CXCL11, MCTP1, MAP1B, BBOX1, NFASC, AKR7A3, PCDHAC1, DLGAP3, ISG15, SLC22A4, AQP5, ANXA11, RCSD1, PDPR, MMP1, PRSS27, USP17L2, SLC17A5, CTNNAL1, AKNAD1, CLDN6, DUSP4, RTL5, ADAMTS14, AMOT, SALL4, NCF2, PGBD4, FBXO32, OLFML2A, SLC9A3, SELENBP1, FLG, RHCG, NOD2, FTH1, EDAR, PON3, KRT7, GCLM, C10orf67, STX1A, NMU, NTM, KRT15, PGLYRP3, TRIM6, FGFR1, ADAMTSL4, WNT10A, HLA-DMA, ATP8A2, SIX4, FGF19, IL32, PGM2L1, PLA2G4F, MYEF2, RGS18, SORL1, SAMD9, SDSL, NCR3LG1, SLC7A11, PLEK2, KCNJ14, KRT78, SELPLG, MGLL, SLC15A2, CLCA4, ADA2, MX2, RRAD, KCNK10, RIT1, CXCL10, TMEM265, ZNF25, AZIN2, ABLIM2, CABLES1, ALDOC, FMN1, IGFLR1, ACSS3, PIK3C2B, TMEM184A, S100A7, BCL2L15, SVEP1, CHST6, NALF2, KRT18, SEMA5B, ADAP2, PGF, TPD52, PDZD7, ZFP57, MESP1, SPAG16, SLITRK6, KIAA0040, RHOF, EVPL, LCE1A, SLC10A2, RBMS2, PER3, CSTA, MRAP2, SNTB1, RASAL1, FCN3, CYP4F11, BCHE, SPRY2, H2BC15, SERPING1, MACROD1, HAL, RAB39B, MMRN2, CITED4, TIMP1, PBX4, MPPE1, CERCAM, GPR68, PLIN2, CGNL1, IL38, ZFHX2, LCE6A, S100A8, CDR2L, IL2RB, SMIM11, B4GALT6, SERPINB1, IFIT3, LZTS1, HHIP, ZFP92, TSPAN5, IL31RA, MMP25, BLMH, ADAMTSL1, RASD2, LYPD6B, BEST1, OSBP2, HSPB2, LCE3E, NUAK1, IL1RAPL2, PIP4P2, WNT6, EFR3B, VGLL3, MAF, HCLS1, PRR9, XDH, TINCR, BCAR3, ZNF20, PLBD1, KRT79, ADAM8, NRIP1, IL2RG, DUOX1, ANGPTL4, GAS7, PHYHIP, SPDEF, PRSS22, SOWAHB, LIMD2, CXCL1, SPRR2E, APBB3, KRT75, FERMT3, UPK2, B3GNT3, PTCHD4, PCDH7, KCNJ15, ATG9B, TIMP3, LNP1, MAMSTR, SPINK7, KLF2, SPRR1B, ZNF662, NETO1, ROBO4, GLIPR2, ADTRP, SLC9A4, MGAM, AK5, TXNIP, PRDM8, DSCAM, FBXO6, NEDD4L, CA2, DAB2IP, ITPRIPL1, SHISAL1, ZNF135, KREMEN2, DUSP5, NFAT5, NGFR, FBXW10, GJB6, PHC2, ITGA2, SOD2, GALK1, HOXB3, HERPUD1, ATP12A, MATN2, TMEM212, CBFA2T3, S1PR5, ZNF671, FRRS1, DGCR6, RUBCNL, SPON2, THBS2, SORBS1, OGDHL, UCN2, RNF222, FTL, VSIR, SLC28A3, IGFL1, SAA2, LMCD1, SBK1, CRYAB, MARCHF4, CYP1A1, HHAT, TMEM220, PRCD, DIO2, PADI3, RNF152, PAK3, SLC44A5, NECTIN4, LIFR, PSAPL1, UGT1A7, RASA4, FAM229A, SLC7A5, P2RY6, LRIG1, PLA2G6, DENND5B, CSMD2, SLC67A1, WNT2B, KLK5, KLK1, PPL, KRT27, ADGRG2, ZNF850, MAB21L4, CSF2, LCE2D, ASDURF, CYS1, TPBG, AKR1B10, ZNF66, ADGRG6, LCE1F, FOSL2, TMEM204, TNFAIP2, MYO16, TCHHL1, SACK1C, BTBD19, SLC38A3, POU2F3, PRR15, FHOD1, B3GNT8, CDSN, IGFL2, WNK3, A2ML1, PIR, IMPA2, ADAM19, ANTXR2, CALML3, TBC1D32, HSPB1, C1S, EHF, GBP6, CEACAM19, PBX1, ARHGDIB, CIMAP1B, CCDC80, ACP7, RPTN, KCTD11, PLEKHG6, SVIL, NAV3, CFB, SEMA3C, RWDD2A, HMGA2, TMC4, ITGB4, ABCD1, SERPINB7, ITGB3, PPP1R3C, NOTCH3, PLCXD2, ZBTB16, VAMP8, TGM4, MAP2, SH2D2A, FAT2, SYT14, APCDD1, PAQR7, LCE2C, SNCG, KRT17, P3H2, RUNDC3A, TMEM86A, C2CD4A, GPR132, PHLDB1, MMP9, CFAP58, KCNQ3, CXCL16, LYPD3, SLFN12L, DRC12, VWA7, DSC1, CDH16, BGN, FSIP2, HILPDA, APOBEC3B, EID3, MTUS1, S100A9, UAP1, SPRR2B, STOX2, PRMT8, LRRC4, MT2A, ZNF442, SPRED3, DDAH1, UNC5B, TMCO4, ARHGAP25, KRT13, SEMA3D, FOXA2, TRAF1, AMIGO2, OSR1, FRY, HRNR, ALOX12B, CLEC2B, CHST2, STING1, CTSV, MTSS1, ZC3H12A, NRK, FCRLA, PPP2R2B, LIPM, TENT5A, FRMPD1, DEFB1, HSD11B2, RHOU, CCL22, HMGN5, DOP1B, WNT3A, TACSTD2, ERO1B, TSPAN10, ZMYND15, FUOM, KCNN4, TMEM171, MUC3A, MAP3K7CL, WNT9A, RAPGEF3, LORICRIN, ARSI, KRT81, C11orf71, PAPLN, PRKCQ, ANKK1, ADAMTS6, ELMOD1, DKK1, ANXA8, KRTAP2-3, MELTF, GPR15LG, HMOX1, TNFSF10, SLC39A2, HMCN1, SERPINB13, ARHGEF37, NANOS1, AADACL2, SAA2-SAA4, TLCD2, RHOBTB2, PTPRB, MROH6, NQO1, ZNF503, ELAVL2, PLCD1, UPP1, PPFIA4, ZNF239, LFNG, GRAMD2A, EPHX2, ACER2, DBP, PALMD, TIMP2, RAPGEFL1, ARRDC3, JUNB, MRGPRX4, VEGFA, SCHIP1, RUMY3, ANXA8L1, SLC8A1, HAS1, SRGAP1, GOLGA8O, BHLHE40, NR4A3, NOG, DNAH2, IGFL3, ZBTB12, FMO4, CDCA7L, ADORA2A, SULT1E1, B3GALT4, CEP170, CHGB, CLDN17, RBKS, MYO1B, FNDC11, BBOF1, HSPG2, NAB2, NRIP3, TTBK2, AMN, PITPNM3, CPT1C, UNC13D, PTGER3, SLC27A2, LILRB5, EPS8, SIRT7, WNT5B, SMOC1, SLC3A2, MDFI, FTCDNL1, TLR5, STAMBPL1, KPLCE, AKR1C2, CCDC184, CA9, IFITM1, ADIRF, MT1G, SPAG4, LRP11, TMCC2, PADI1, PTPRE, ZBTB10, LCE3D, LIMS4, ERRFI1, KIF17, MSRB1, HCAR3, FZD2, MDK, MAMDC2, SLC26A9, ALDH3B2, VEGFC, H2BC8, PLLP, RGPD1, CHRNB1, SOX6, SCNN1B, NCKAP5L, CACNB2, UBTD1, PDZK1IP1, OVOL1, GPCPD1, GAS6, TAF4B, PDCD1LG2, GPC4, GLRX, GJA9, CCL20, SCNN1G, EPB41L4A, ANKRD36C, CMKLR2, BCL3, NAGS, PLXNB2, PLCB1, TRAM2, FAM156B, PLD1, PLAU, ZNF19, SLC2A3, NACAD, ADAMTS1, BMP1, TGM1, KCNIP3, EDNRA, SLC7A2, HLA-DQB1, SMPD3, RIMS3, GSDMA, ITGA10, LPAR1, CAVIN2, P2RY2, CDH3, EEF1AKMT1, TNFSF15, FBXO27, NF2, VSIG8, NAAA, FETUB, KCNS1, S100A7A, ALDH3A1, STK32B, ITGA1, SLC46A3, SRD5A1, ANO1, FXYD3, RARG, GGT6, NGF, SCEL, RASA3, ADAMTS4, BOLA2B, RNF225, HS3ST2, TFEB, C1QTNF12, METRNL, RNF207, EFNA4, GCNT2, GJA5, RORA, FAM43A, DNM1, CRYBG2, DHDH, ECHDC3, CRYGS, GPR160, C1orf53, MAP6, PMP22, CCDC69, FABP5, IL18R1, PSMB9, ITPRID2, NDRG4, CNFN, GBA1, DNAAF19, FAT3, TMEM91, SCNN1D, PTGES3L-AARSD1, SEC14L2, RNASE7, NXPH3, MCOLN3, SANBR, COL8A1, SOCS1, RGCC, SCPEP1, FRMD5, RASGRP1, PCDHAC2, PXDN, WNK4, TGFBI, CDC42BPA, ARHGAP29, H2BC11, DAPK1, ASB14, EPN3, COL13A1, PTGS1, CX3CL1, P2RY1, OAS2, CNNM1, GALNT5, DAB2, SEMA3A, TAGLN, IGFBP6, CYP24A1, MMP12, RRAGD, GBP2, SYNM, TLR1, ZNF582, MRGPRX3, UPK3B, ENTPD2, KCTD4, LCE2A, PTGES, OLR1, CRIP2, PSORS1C2, MYH14, CXXC5, SPRR3, NUDT18, THRB, SLC16A6, PCDH1, CTSH, TNFRSF18, MYH15, KLK9, SLC16A7, ANPEP, KCNMA1, CD244, CHN2, TNFSF4, STX19, RNF39, AXL, DLK2, IGFBP3, NT5DC3, CALB2, MYO1G, SSPN, LTB, LCE1D, NEDD8-MDP1, ARNT2, UAP1L1, PTX3, IL1B, MYH11, DBNDD1, IL36G, FYB1, NTSR1, CAMKK1, G0S2, AVPI1, RHBDL2, RBBP8NL, LCN2, CIMAP3, RAB43, SLC1A3, ZNF883, CRISPLD2, AGR2, FUT2, PLEKHA4, KREMEN1, EEF1A2, RHOV, TMEM200A, MTBP, SLC35F3, SH2B3, EMILIN2, FAM167A, ADAM12, RAB38, HCAR2, MMP28, SDK1, DAGLA, POU3F1, DTX2, BMPER, CATSPER3, GCLC, CYB5A, CLDN7, SPOCD1, CCN2, ASPRV1, LAMP3, ERVW-1, VEZF1, LIX1L, ETV1, WNT7A, TCHH, TNFRSF6B, NTNG1, PMAIP1, CDH11, ARLN, MYPN, P2RY11, ADAD2, SLC5A1, PKD2L2, MMP10, RASGEF1B, PSG5, LCE1C, SYDE1, DISC1, CYBA, CD86, AQP11, EDEM1, CSPG4, TRIB2, ADRB1, GADD45B, ACE2, EVPLL, SERPINB4, HSPB8, CLCF1, ARRDC4, H2BC4, ARG1, FMC1, ZFHX4, RDH16, SLC22A3, CRNN, NKPD1, ANKRD2, TREX2, PTHLH, CHAC1, PCSK5, UPK3BL1, CASP14, FOXD1, OPRL1, NPL, KLF5, MRC2, TMEM100, HRURF, IL37, ZEB1, MACC1, THEM5, KIAA0825, F2RL1, TGM2, DUOXA1, ADSS1, SORT1, HSPA13, GALNT12, DPY19L2, CYGB, TM4SF19, SPDYE10, APC2, SERPINE2, FGF5, NAP1L5, TPRG1, KLK10, AMZ1, ZNF750, FBLN1, DSC2, HTR1D, ZNF709, NFKBIZ, USP18, REPS2, SAA1, IFIT1, NT5C1B, ST6GALNAC2, P4HTM, GRK5, ANXA9, LRRC32, NOS1, MYCBPAP, HSPB3, CREB5, ANKRD34A, PROS1, KRT6B, SMPDL3B, BTC, KPRP, SPRR2G, ZSCAN31, COL9A2, ARSJ, POU2F2, PDPN, CD248

Column: 41467_2025_62495_MOESM8_ESM.xlsx-Sheet2-Unnamed_1
Genes (25): CPT1A, PCDH7, THBS2, IFITM1, ANO1, GAS6, FJX1, PPP1R3C, PTGS1, FGFR1, TXNIP, ARHGDIB, MT2A, MT1G, WNT3A, H2BC4, ITGB4, H4C8, KRT2, HLA-DQB1, H2BC11, NF2, H2BC8, VIM, CLEC2B

Column: 41467_2025_62495_MOESM8_ESM.xlsx-Sheet2-Unnamed_2
Genes (80): ZBTB12, C3orf52, RDH12, CNFN, SLC6A17, CDSN, KPRP, LY6G6C, ARG1, HOPX, FAM43A, PADI1, NLRP10, EDEM1, LCE1A, DEDD2, PLA2G2F, OASL, PLIN2, UBTD1, RNF223, CPM, ATP6V1C2, GAS7, LCE3D, FLG, PTPRE, CCL22, ANGPTL4, CRCT1, SMPD3, HSPB8, SPRR2E, VEGFA, RNASE7, LCE3E, PAG1, SPTSSB, SLCO4A1, HAL, PFKFB4, KRT78, LCE1D, OSBP2, SPRR2B, TPRG1, CXCL8, GADD45B, NPR2, IGF2BP2, ERRFI1, GSDMA, AZGP1, PGF, ATG9B, KPLCE, HPGD, BCL2L1, LCE1F, CTSB, ASPRV1, RNF24, RNF39, AADAC, MARCHF3, HMOX1, SLC5A1, ALOX12B, LIPM, CHIC2, ERCC1, RORA, ARNT2, BCAR3, IGF2, TPBG, ANTXR2, TNS1, RNF225, MAP3K7CL

Column: 41467_2025_62495_MOESM8_ESM.xlsx-Sheet2-Unnamed_3
Genes (48): ALDH3A1, TNFSF10, S1PR5, EPHX2, PLD1, POU3F1, RAB7B, SOD2, C1R, NINJ1, P2RY1, GPX4, ALDH2, UBA7, BOLA2B, FXYD3, AKR1B15, MATN2, BGN, BBOX1, TCF4, PLA2G4F, NAAA, MTUS1, PRODH, ESPN, ANXA8, HSPG2, FAT2, LFNG, VAV3, GSTA4, WNT10A, MMP28, APCDD1, WNT4, PTGES, LTB4R2, GCLC, EMP2, SLC7A5, THBD, IFNGR1, CCDC3, IMPA2, NFE2L1, FBXO27, CXCL14

Column: 41467_2025_62495_MOESM10_ESM.xlsx-Sheet1-Supplemental_Data_6_Overlap_of_differentially_expressed_genes_in_BP_vs_normal_skin_And_BP-IgG_vs_Control-IgG_treated_keratinocytes
Genes (26): S100A7, AKR1B15, BCL3, P2RY2, CA2, TYMP, LY6D, TNC, SERPINB13, TIMP1, SERPINB4, DUOXA1, PTGES, AQP3, LTB4R2, PDPN, SPRR1B, CDH3, S100A8, IFNGR1, TNFSF10, EHF, DSG3, SOD2, GJB2, S100A9

Column: 41467_2025_62495_MOESM10_ESM.xlsx-Sheet1-Unnamed_1
Genes (24): BCAR3, AADACL2, NUAK1, FLG2, NRP1, TPRG1, GLRX, KRT77, LCE2C, CDSN, SERPINA12, AZGP1, MEF2D, HOPX, LCE1D, TNS1, GDA, FLG, LCE1A, RAB43, LORICRIN, TXNIP, PIK3C2G, FHL1

Column: 41467_2025_62495_MOESM10_ESM.xlsx-Sheet1-Unnamed_2
Genes (8): MDFI, MT2A, ADAM8, VEGFA, ANGPTL4, IFITM1, ARHGDIB, PPP1R3C

Column: 41467_2025_62495_MOESM10_ESM.xlsx-Sheet1-Unnamed_3
Genes (21): UAP1L1, ALDH3A1, PRODH, MYH14, TIMP2, SCPEP1, LFNG, CRYAB, ID2, KRT31, AKR1C1, MATN2, ASS1, KRT15, GPNMB, DEFB1, MRC2, SCEL, BGN, FBLN1, SLC67A1

Column: 41467_2025_62495_MOESM11_ESM.csv--Supplemental_data_7_Differential_gene_expression_between_all_BP_vs_healthy_control_keratinocytes
Genes (1918): ISOC2, SLFN12, SPATS2L, TRIM2, MAGOHB, PRPF40B, WNT2B, GBP1, CRY1, FBXL14, CHAC2, PKMYT1, ARID3A, PDIA6, CD59, GBP5, PPIC, MRPS5, BIRC3, FOXN3, DDX60L, SLC44A2, HK2, S100A14, HMGN2, WNT7A, MYB, ABRACL, TRIM69, SCD5, SORBS3, ACSL5, ESYT1, BMP1, KIFC1, GPATCH3, SETD1A, MICOS10, FARSB, EMP3, ESCO2, SHROOM4, PIK3C2G, HEXA, APOL2, RAB27A, HNRNPUL1, SAMD9, CCT8, RRBP1, BIRC5, OAS2, TXNDC5, RIN1, ZNF426, CCDC88B, FNTA, TAPBPL, GATB, CD8B2, RAD54L, PSMG1, CSDE1, PDE3B, MACROD1, THAP11, JAKMIP2, ACTR2, ADH6, RNF227, SDHD, LPCAT3, SLC12A4, H2AC8, PAFAH1B3, PPFIA4, SNX14, GAS6, MT-ND4L, SPCS2, DNAJC7, AUNIP, SFR1, H1-5, FXYD7, ALDH3A2, PLGRKT, ANXA8, POC1A, GFRA1, PPP4R1, KAT2A, GTPBP8, CLSPN, ERAP2, P4HTM, PYCR2, CREBL2, CIMIP2B, CHRNE, ANXA7, POFUT4, ASAP2, RIGI, GLRX3, CDH3, DTX3L, KLHL5, LGALS9C, PLXNA4, BIN1, MCRIP1, C14orf119, DYNC2H1, ZNF667, TUBA1A, STARD5, CRTC1, CROCC, NFIC, LY6G6C, SEMA4G, ITGA9, GLIS1, BAIAP2L2, GAN, CCM2, TSC2, IFITM3, FSIP2, NPM3, AQP3, TMEM108, GPR68, TIGD6, DENND4A, NMT1, BRCA2, IFIH1, SNX1, ZGRF1, CDCA2, HSP90B1, AR, IL24, CIMAP1C, PSMA7, BLM, WDR54, APOL6, PDGFC, JAK3, SUGCT, FLNB, ANKRD36C, SUB1, CIB1, CFB, RGMB, DOCK11, MSLN, CCNO, GANC, USP18, IL2RG, ACAT1, SELENOT, GINS4, ZNF256, FHL1, TGM5, IL37, PHF19, TXNDC17, SERPINB6, PLCH2, CDR2, PTGES, SIMC1, MS4A6A, WDTC1, USP2, AKAP12, SH3TC2, MYD88, ACLY, SLC4A7, VCF1, PLAC9, MYO1C, UBE2C, MCTS1, USP42, COBL, APBA1, ASL, GBP4, PLEKHG5, EPS8L1, KCNS3, MZB1, PDIA4, ORC6, TMC6, HCST, CHCHD10, TMEM164, ABI3BP, PTAFR, CANT1, H2BC9, APOD, DUOXA2, PPP1R3C, SMURF2, KCTD13, VAMP5, TMED9, SEPTIN5, TMPRSS6, IL13RA2, ASPA, CAB39L, LCE1B, RTP4, NMB, C5orf46, S100A9, EEF2K, RAB40C, PLLP, CISD1, PWWP2B, ATP6V1D, PDLIM1, PNPLA7, SOX2, SLC2A1, ASPH, POLE2, CSRP2, SH2D2A, MED6, MT1M, ACKR4, LNX1, STXBP6, MARCHF8, CDK1, CADPS2, SUSD3, PML, C9orf152, ZNF652, APLP2, TAF5, UFD1, CSF2RB, PSMC3IP, STARD3NL, MAD2L1, TNIP2, ATP6V1B2, LIMA1, ZSCAN18, ZC3H6, ZNF569, MCF2L, MAT1A, EZH2, UBE2F, STAT1, SCIN, ZNF362, DYNC1I1, OSMR, NIPA1, PLXNA2, IL4R, IL15RA, UBL3, ANKRD35, RALB, IFI6, FGL2, GALE, LRRK1, PTPN22, CD44, FBXO22, UBA6, DEPTOR, SH3BGRL2, HLA-DMA, C1QTNF1, MAP3K21, QRICH1, ENTREP1, ZNF136, ZNF574, CENPX, POU5F1, FGF11, PKIB, ADAMTS7, C1orf167, HGSNAT, ZNF696, TBC1D17, SLC23A2, COMMD3, PRDM1, SERPINH1, ETHE1, MSRB1, NKPD1, TPK1, CNIH4, NT5DC2, PITPNM3, POLR3K, BORCS8, SPRYD4, PSMB9, EBPL, ZBTB16, SCARB1, CAP1, IL27RA, SLAMF1, SLFN13, CXADR, NEIL3, ZFR2, MACROH2A1, MKI67, AKR1B10, ZIK1, PSMA5, ACAA1, UBE2L6, KANSL2, LIMD2, PGM2, CFAP45, ZNF48, GINS2, CISD2, CBX7, XRCC4, CINP, BCO2, SP140L, PLBD2, DPEP2, INA, FRAS1, LY6D, ACAP3, BMPR1A, PLEKHM3, MFN1, CCNA2, SEC11A, FAM110C, NDRG2, CNTNAP3, CCL3L1, MT-ND6, PLCG2, PARP8, KATNB1, IGFL3, CARNS1, SLFN5, ALAD, RARS1, EPHX2, STING1, TNNT3, KIF3A, NMI, NDUFS7, PRRG4, ARPC4, PSMB7, PARP14, POLQ, COL9A3, TFAP2E, UBA7, SYNE1, FAHD2B, FOXO1, BCAS3, TPX2, CD96, CNN3, BCAP29, TSLP, CCDC3, CGAS, TNFSF13, LGALSL, MACROD2, SLC16A3, MTSS2, GLYCTK, IL1A, SARM1, MAP4K5, TMC5, BZW1, REEP5, SLCO2B1, HSF2, MTFR2, ARHGDIB, VOPP1, CDC20, EEPD1, WAPL, CNIH1, KLHDC7B, PSMB3, HADHB, SNCA, MARK4, TFEB, FAM110B, C1R, HIGD1A, CCSER1, KCNMB4, CAVIN3, SH3D19, TRPC6, CCL3, PDPN, C1S, MAPK11, POLB, SPOCK2, AXIN2, AP3M2, EDIL3, BRD3, MARCHF3, BBOX1, TMEM234, KIAA1328, PHYHIP, RORA, SLC50A1, INTS15, SLC47A1, EXPH5, PPP1R37, MCM5, FEM1A, AKR1C1, PCBD2, FDPS, PRELP, CROT, TTK, TSPOAP1, VPS37C, CLDN7, POMGNT2, NEK2, NDUFB5, CSF2RA, PYGO1, BRIP1, NEURL1B, CDC45, TRIM21, GAPDH, GSDMD, SHFL, DPP3, VSNL1, PRLR, DENND2B, MPZL2, TNFSF13B, CALM1, RAET1L, BARX2, TGFBR2, TBXAS1, VMP1, LRR1, TPI1, DSG3, GALNT10, RPP25L, PDIA3, FOXP2, RPRM, VWA2, HMGCS2, CEBPA, SFT2D1, RORC, MX2, ROR1, RCAN2, ZNF549, ARFRP1, TULP1, CAPZA1, CDK2AP2, GCC1, TLCD2, EPHB3, EIF4EBP3, FANCI, ECHDC1, CLEC3B, MMP28, CD2, ZBTB12, F2R, DOK4, STEAP4, CLDND1, FAM167A, TMEM242, SLAIN1, RASGRP1, GCFC2, ETNK2, SIDT1, NDUFA13, CYBB, GPR153, TEDC2, CPSF2, ASPRV1, LY75, APBB1, FAM162A, TREX2, NDUFB9, CAPN14, TMOD2, LCE2B, HMGB3, SLAMF7, FRMD5, CKMT1A, PDCD10, CSTB, BEST2, CENPW, PUDP, ALAS1, LEPROTL1, SEC22A, SACK1C, NCAPH, NAGS, EXO1, PARP9, PTP4A3, TMTC2, CD164L2, TOP6BL, ARRDC4, DNMT1, ATP6V0E1, OLFM1, COQ8A, FOXP4, NGEF, NCKAP1L, MPP4, CNTNAP2, PAM, IFI27L2, TWF2, GMPPB, IRF9, KRT77, HAGHL, CD3E, ABHD12, MCM6, PCBD1, RFX3, THBS1, B4GALT7, KIF24, IL1R2, SKA1, PNCK, AKR1C2, BCAP31, SHCBP1, UBALD1, USP54, IFI44, ANK3, DSC2, FUT3, HDAC1, ZNF263, ABCC4, PPM1B, ZNF432, WAS, ITGA3, NCOA2, KIF23, PKIA, ARPC5L, EXOSC3, TYMP, ZNF875, MRPS14, ARHGAP29, RXRA, GAS2L1, BOLA3, WFIKKN1, IRF7, TTC28, RTCA, CSPG4, ALDH9A1, NDUFA7, MLLT1, SLC18A3, CD79B, CIITA, COMTD1, GSTM2, NPY1R, CH25H, SNX6, BAX, ACADL, EEF1AKMT4, BTBD3, MUC1, SAMSN1, RMND5A, TWF1, L1CAM, RPL4, LAMA4, LUC7L3, NRROS, LIPK, YY1AP1, HSH2D, EPN3, AIM2, SFXN5, PPM1F, ITM2C, ITM2B, PLCD3, ASTN2, GADD45GIP1, CCNB1, C14orf132, S100A11, PEG3, ANXA2R, TRIM22, PGF, LCE1A, CNRIP1, EXOSC6, ECH1, SERPINB3, BEST3, FANCD2, MMP19, PROCR, ZRANB2, EMC3, DNAJC4, ZXDC, SNX18, DNASE1L3, ARHGAP28, CARHSP1, EEF1E1, CAMSAP3, ZNF155, CDCA8, PSORS1C1, CCDC32, CYRIB, VIPR1, DYNLT2B, LRRC49, CAMKK1, BAALC, NARS1, CENPP, LLPH, TMEM117, PARPBP, ECHS1, PDZD2, MANF, CADM1, EIF2B2, RHOB, RHBG, IRX6, CXCL14, UST, STMN1, TSPAN15, NICOL1, AFAP1L2, ADAMTS9, PGAM1, TIPE3, P3H3, TFRC, H2AC25, TAF3, SSR4, LTB4R, EIF4A3, EPS8, NAF1, SMIM7, TMEM107, DNAL1, ZNF135, HSPE1, ZWILCH, CTSC, S100A2, COPE, NPDC1, RGS20, SCNN1G, TCP11L2, EPHX1, ZBED1, IFNAR2, BUB1, MT-ATP8, FAM107B, SLC13A3, WNT2, RER1, PSMB10, CLDN8, PGM3, F8A1, PRKN, FMNL2, HMOX2, PDZK1IP1, ATP9A, SLITRK6, CYP27B1, CNTNAP3B, IL7R, LURAP1L, LCP2, FAM124B, GIPC2, PSENEN, DNAJC15, GIMAP2, EIF3L, MYH9, PDK4, ZNF174, HMGXB3, ZYX, CHRM1, PSKH1, MAPKAPK5, MSANTD3, IGFL1, TIMP3, LAMP2, ZMYND8, LMNB1, PTPN7, MESD, ACOT9, HES4, ALOX15B, OAS3, SBNO2, ASF1B, FGD2, APOBEC3F, IGFBP2, DUSP1, HLA-DRA, SPNS2, RAI14, CENPN, ITGAM, AADACL2, ELF5, RNF44, STOML1, FOSB, SORBS1, TMEM254, CD7, ANKRD33B, IL13RA1, MYH14, TACC3, MX1, CLMB, BATF3, DIS3L, ELAPOR2, ATG5, MITF, DHRS3, CDHR1, SPSB1, MRPL39, TPPP, RNF34, PSMB8, ADGRF5, TRIP13, WFS1, KCNK6, TFAP2A, LMAN2, ZNF276, LDHA, CCL4L2, ASPM, FAM111B, ZP3, MRPL12, AGFG2, MSN, ASPN, APOE, PTPRG, MKNK1, ARHGEF16, TYMS, NPAS2, CENPK, LCA5, ADAMTS14, MITD1, KCNK5, GATA5, AK2, PKM, TINF2, SOSTDC1, IFI35, RNF39, PLK1, SRPX, EXOC3, MYCL, KRT6A, FBN2, CKAP2L, CRMP1, CCDC124, SLN, CDH12, SP8, BID, PIP4P2, TMEM165, DHFR, EGFL7, REC8, LMAN1, VAV2, CDCA7L, SPATA18, AURKB, IFIT3, MYL6, PRKDC, MIPEP, DUS2, KIF20A, PFKFB4, MFNG, ARL2, ZFYVE28, AZGP1, NSMAF, SPCS3, CKMT1B, KIF18B, FAM53A, SCLT1, NDUFA9, ENDOU, CCDC187, SPPL2A, OAS1, TMPRSS4, SCCPDH, CDC6, ZNF267, SECTM1, TTPAL, NABP1, GON7, NCF4, HACD1, NCEH1, PDZRN3, ADAM8, ENKUR, IFI16, BCL2L15, SERPINB13, CLDN23, GYS1, NAB1, KTN1, XKRX, MYC, RMDN1, NSUN7, DNAH6, CASP10, ASPG, SLC25A27, PLAT, BAK1, RRAS2, TOP2A, CYP2W1, SYDE2, ORMDL2, CARD19, HELZ2, CPNE8, NPIPA1, GALNT6, HOXB2, TXNDC9, DDX60, CA9, SDCBP, DEPDC1, ACTR3C, PALMD, LIFR, NDC80, DOK2, GNAI3, STXBP2, LYSET, TNRC6B, APEX2, LIN7A, OTUD3, PCSK5, LTBP3, VWC2, ADHFE1, TTC39A, HJURP, ENO1, GOLGA6L4, IGFLR1, CFAP90, IFITM1, SLC26A2, BLMH, STRIP2, LRG1, PNPLA2, FN3K, HSBP1L1, FLNA, HAPLN3, PPFIBP2, MAOB, TIMP1, NUDT22, DENND2D, ODC1, NR4A1, POLR1H, STYK1, LIMCH1, TMSB10, MAP3K5, DPP4, TCAF2, TBC1D10C, IFITM10, ACTG1, PADI3, CCDC107, ORC1, CD47, ZNF486, ERP44, PAIP2B, SLC2A13, PLXDC1, ATP5MF, MAP2K5, CEP55, IFI27L1, HPRT1, APOL1, PAQR5, CCDC85A, HAUS7, LAIR1, POGK, CSNK2B, ASB2, MICA, NT5DC3, CAPN8, DTL, OPHN1, IL17RB, BICD2, SAR1B, RASGRP2, RHOBTB3, SKI, NUP210, PELI2, SCN9A, TMCO1, PI3, TMED10, RPRML, FABP7, SLC22A15, MED7, POLE4, CACNB4, DUOX2, LRRC61, TPCN1, NAPRT, ABCA8, APOL4, ZNF438, S100P, TAFA3, LRPAP1, MAP4K1, RBM11, IRF5, MFAP1, DCTN6, PARK7, RAB31, CDKN3, IL33R, IER3IP1, FLG, VMA21, CD247, CTSS, CCDC110, SKA2, PODXL2, DPAGT1, HLA-DRB1, AMFR, CASP7, GOLPH3, SH2D1A, CIDEB, GPR137, SHISA5, SLITRK2, HSD3B7, LGALS3BP, EDN2, ZFP36L1, ZMYND11, DAPK2, CTSB, TMBIM6, NYNRIN, PLD3, F12, LRRN4CL, PHYH, PIF1, KRT1, CFAP69, DCAF16, PRSS27, C1GALT1C1, FKBP11, SPC25, PFKP, APOL3, P2RY6, CCDC171, H2AZ1, GSTK1, ZNF829, FCMR, MCM10, ULBP2, MYDGF, CFAP300, TAF4B, SIK2, ZWINT, CTTN, MTCH2, IDH3G, VLDLR, RAB18, KNL1, TRIM15, ADGRF4, IGFL4, IRX3, DOCK10, SP110, SLC16A14, MAST1, TBL1X, CERK, HLA-C, TEAD4, GBP3, ATXN1, TMEM63C, SP140, PIMREG, ST6GALNAC1, ACSL4, CIZ1, SP100, CHEK1, PPP1R13B, VPS51, PTPRZ1, ATL1, SEC61G, CMC1, CALR, STARD4, SLC2A12, GPX3, NPL, CYP4X1, SFRP1, NDUFV2, SPR, LCAT, VMO1, MTSS1, SLC39A1, POLR2L, ARPC1B, MEGF6, EGLN3, GPI, RPL26L1, GAS2L3, TMEM186, SEPTIN7, SLC25A5, PDLIM7, CACYBP, FUOM, NOP53, COL4A4, FMN1, SLC1A5, PPM1D, FLG2, DFFA, COL8A2, ARF4, SLC35E2B, UAP1, PIEZO1, VEGFA, DSEL, ECT2, WNT10A, CLEC7A, NLRX1, CRY2, BIN2, MICB, ARLN, BNIP3, SLC23A1, ZG16B, NEO1, DOCK2, SH3TC1, ENO2, ST3GAL6, CARD6, ADGRB1, RBAK-RBAKDN, RNF213, FLOT1, ZNF17, NUP37, TAP1, HEPH, MRPL13, DPCD, PLSCR1, NET1, TEFM, CENPS, TSNARE1, SIRPA, SSR3, BLVRB, TNFAIP8, ARHGEF10L, PSTPIP2, POLR3E, MFSD6, GFUS, POF1B, ALKAL2, ZNF746, MELK, TCN1, LONRF1, H3C2, MRPS6, LY96, NFE2, SPSB3, RRM2, CHP2, FBXO6, PSMB2, CCNP, PDZD8, S100A8, UHRF1, IFI44L, DAD1, NEDD8, CD320, FPGT, CNTN4, EPHB6, FADD, AP2S1, KRT5, CRABP1, RBM44, CDIPT, TREML2, SPC24, ISG15, ZNF529, CCND2, ZNF440, CTSL, GPRASP2, TRAK1, POLR3G, LYPD1, IFITM2, DPP6, SERPINA12, BABAM2, BEX2, SACK1D, SKA3, TSFM, HNRNPA0, JMJD6, KATNAL1, IQGAP3, IL2RA, MRPS25, ST14, WBP1L, COPB2, EXOC3L1, PPM1M, NCF1, INPP1, PSMA4, TMC8, DNASE1L2, DUOXA1, PTK2B, KREMEN2, HOPX, MT1X, UBE2T, NUDT5, NAP1L2, NDUFAB1, BMAL1, ZNF26, RARRES1, THRB, CYB5R1, TPM4, NMNAT3, SPIN4, CCL5, LRRC26, RAB40B, MANBA, MTAP, TBL1Y, ARHGEF19, NTF4, C2CD4D, AQP11, NCAPG, ANXA4, PIGF, MAP3K14, CERS1, AQP9, FLT3LG, CASP4, SCN4B, MRPL51, OSR1, SYNPO, LARGE2, CAVIN2, PCLAF, MAML2, DDAH2, ACP5, NDUFS2, CTSD, THSD4, RBM15B, ARHGEF26, IRS2, PARP12, HS3ST6, ARSF, AGTRAP, ST6GAL1, SERPINF1, QSOX1, PARD3, MEGF9, UGP2, MAB21L4, PPIB, ALDH6A1, UBE2L3, FCRLA, IL17RC, MYRFL, DDT, C15orf62, PSME1, BMAL2, CKLF, ANLN, PLEKHJ1, EPAS1, RABAC1, TRAPPC6A, MPI, IL19, EDA, S100A13, IL34, TKT, ABHD3, PARVG, SDE2, PAQR3, TEX11, HDC, CD274, DHDH, ARHGEF40, SCNN1B, PDE4DIP, DCAF4, HIBCH, CNST, NDUFA11, ZNF491, DTYMK, CLCF1, KRT6B, RARG, TRNAU1AP, MRTFB, CMPK2, LYSMD2, FBLIM1, ST6GAL2, NDUFS6, EFNA3, SPRYD7, ATP13A5, PPP3CA, E2F6, FYB1, CCND1, TAP2, RSAD2, AP4M1, ATP5MC3, LCE6A, NTRK1, SNX10, TNFRSF21, PLAU, KISS1R, CAPN1, TACC2, PYGL, MAGEF1, ZBTB39, POU6F1, IQCB1, CD9, ZNF784, CAPN2, CYBA, BOC, APOBEC3C, FAM178B, GTF3C4, BTC, ACTB, CST3, TMEM106A, PARVA, ZNRF3, PER2, PDCD1LG2, TRIM10, CDH26, ZNF618, GPD2, XXYLT1, PTN, CLCA2, PRSS53, ZNF655, RNF19A, SP6, GABRD, PBK, FCGR2B, FGFBP3, SEMA4B, TFDP2, SGO2, ANKRD18B, CYB561D2, CLCA4, CORO7, SQOR, TK1, MLXIP, WEE1, SFXN1, TNFSF10, MT-ND2, IRF4, TRAF5, VASN, FBRS, TSPYL5, FLVCR2, SH2D5, NCOR2, LAMTOR5, NAA10, ALDH5A1, CYBC1, ZNF71, DPM1, NUSAP1, NME1, TTLL11, DVL2, FOXJ2, PSORS1C2, RAD51AP1, BBS2, CEP68, KLF13, DUOX1, TRIM47, SLU7, FOLH1, HRH2, ZBTB2, SYBU, GTSE1, DIAPH3, PUS10, GPC2, AK1, STEAP2, UPP1, FXYD3, RBM47, RNASE6, ANKRD6, CFAP251, IL10RA, GPR157, SGK3, SPINK6, DNLZ, PPARGC1A, RNF181, XAF1, KIF2C, HDAC5, CCNC, TMEM204, BMP2, DIAPH2, TXNRD3, HERC6, VKORC1, IL32, PSME2, UBIAD1, GMPR2, GMFB, VDAC1, CHCHD1, RCL1, THRA, MRPL17, KANK4, TAPBP, ELMOD1, PSMA1, RFX2, REXO2, SENP2, LGALS9B, ITGB5, RTN4RL1, SGO1, RAB33A, DIXDC1, TBX3, PTTG1, GJB2, KIAA1958, RAPGEFL1, CYTIP, MDFI, USP20, TGFBI, PLAAT4, KLF4, FXYD6, CCNB2, BRF1, TPMT, SIGIRR, P2RY1, VDAC3, SLC6A9, ST3GAL3, CHI3L2, ARMH4, MYBL2, PTPN13, CYP4B1, MMP1, CDK6, BUB1B, LIPM, BSG, CD74, IL20RA, FAM117A, PABIR1, SENP3, NAV1, MPG, PIERCE1, ZNF568, CFL1, RHOG, RIMKLA, SAMD9L, CA2, MVB12B, MRPL35, NDUFB3, ATF7IP, GCA, BATF, TXN, IRAK1BP1, OCA2, MATK, HEYL, DERL2, RAB38, RNF220, EIF4EBP1, BMP4, ACTR3, ZNF608, USP13, ADAMTS4, NOP10, RFC4, LAMP5, B2M, DYRK3, DZIP1L, MVP, CALN1, ADCY3, ZNFX1, CDC25B, IGFBP5, GOLGA7B, GSTO1, ID4, POMC, ZNF677, RPS6KA4, MT-CYB, H2AC19, TRPS1, NDUFB8, CBX6, CCDC51, ZNF329, PDXP, MIF, NGLY1, NEURL3, ANKZF1, PMP22, RAMP1, PDE4B, MIPOL1, C1QTNF2, PHB1, EFNB2, ACER3, TMEM50A, NAP1L3, ZDHHC24, SMO, GALK1, RPA3, HEPHL1, LCE2C, CCDC74A, GALNT1, KLRG2, NUF2, GLIPR1L2, H1-2, PROSER1, COL21A1, ZNF628, COTL1, KIF4A, RRAGB, ACTN1, SYTL1, FEN1, RC3H1, CHPT1, ERCC3, TIPARP, SPTSSB, HEY2, TP53I3, HPS5, FAM221A, AXIN1, SUN2, TRIM17, STX4, P4HA2, UNC13D, ZFP28, GPX2, KRT14, NDUFC2, IL3RA, COX6A1, PSMA3, FLRT3, TRPM2, BRPF1, PER1, GLIPR1, HMMR, PDZD7, CASP1, LCK, DLX3, RHOBTB1, HBB, ZBTB7C, PITPNM1, RNF225, MORN1, MED10, MMP25, CASTOR2, B3GNT4, UGT2A1, ACADM, CD70, CXCL17, WDR77, ZBTB22, ITGA6, HLA-B, PSMA2, PCLO, CRCT1, ARHGEF39, DLGAP5, NCOA5, IL15, ZFP82, TTC3, ABLIM2, DNM1, ZNF629, ATXN7L2, ZNF418, MT4, SNX32, PGM5, ZBTB20, XRCC5, REPS1, TMEM70, BMP7, ATP5F1C, HSD3B1, FBXO31, PEX3, SLC16A1, LRRC8B, UBTF, PTPN21, KBTBD6, FHOD3, PLAAT3, JRK, CDH1, CD63, SERPINB1, TRPV6, RGS19, YRDC, HLA-DMB, STX12, MND1, ZNF229, UGT1A7, TROAP, ARHGAP9, ATP8B4, CISH, MAP1B, IMMP2L, TPBG, PLEK2, IAH1, NARF, CYP1A1, EXOC8, CAPN7, PRRG1, MYL12A, ZNF461, CD68, ZNF606, CDCA5, CCN2, ARPC2, SLC5A5, ANGPTL4, SERPINB4, HPGD, CDYL2, MTFP1, FREM2, KRT6C, CD248, MFAP3L, ZNF805, MRPL10, SELPLG, SH2B1, EPSTI1, MEMO1, CD34, GSDMC, GEM, ABHD14A, CD3D, CYP39A1, EBP, ORMDL3, TMEM45B, CCNE2, STK32B, DNA2, KLF5, SLCO2A1, ADAM9, TMEM91, TMEM238L, CACNA2D1, TTC38, CENPF, IDUA, KAT8, TAC1, PRR11, SIT1, HNRNPH2, IFI30, ARPC3, ACYP1, RBL2, GAREM2, ECE1, SLC43A3, TSEN15, FUT2, COXFA4L2, GPD1L, PTOV1, ZNF614, DDAH1, FABP6, JHY, TAX1BP3, S100A3, ACOT4, USP21, NTM, DDIT4, CYTH4, KMT5C, EFNB3, KLHL6, CGNL1, MRPL28, SLC38A5, IFI27, SYCE3, HYOU1, MT-ND5, BORCS7, PNPLA3, SHD, GATA2, LCE1F, PGK1, MCC, ITGB6, NR3C2, RERG, GCHFR, DHRS7, HSPA2, ELP6, SYTL2, FOXM1, TPRA1, OSTC, SLC8A1, TNF, CES2, C1RL, KRT16, PLIN2, CHST7, PPP1R18, VPS26B, C12orf75, RFTN1, NUDT1
